Paper: PMC6420765 (part 8 of 8)
Gene lists read by software from the paper's tables and supplementary files (Rummagene). Names were converted to human gene symbols, whatever the organism studied; row order is not kept.

Column: 12864_2019_5550_MOESM4_ESM.xlsx-R_D9_vs_D15-Row_names
Genes (1475): NLRP12, IFT140, NSD1, MRPL21, SPHK2, ZNF488, RAB15, FOXA2, CRYAB, RPS27L, NUDT6, RPS6, ASF1B, TUNAR, AFG2B, TCTN2, CCKBR, SLC35B2, TRIM17, TMPRSS11E, NFE2, FAXC, ZWINT, MYO5C, SKIDA1, CSNK2B, LGI2, ZDHHC16, PRLR, RARRES1, MAP1LC3A, NPAS1, DCN, PRRT1, ZFAND1, BANP, NINL, KDM4D, ZBTB7A, PRR14, ISG20L2, SLC1A4, ALOX12, RPAP1, KDELR2, BEST1, ATG13, DBNL, EFHD2, HASPIN, SOX12, ZMAT3, P4HTM, DNASE1, TRAF4, PLAAT4, SLC25A28, BDKRB2, CHTF8, FAM181B, ORC1, PYCR3, FAM78B, NPY, SYT17, HCLS1, POLD1, TP53I3, PRDM1, ZC3H4, DTX1, LMOD2, FBXL14, TMTC4, ZNF239, LFNG, MUS81, AMDHD2, PNP, MYL7, TBCA, CABP7, U2AF2, KLHL18, STK40, FANCG, HLX, LMO2, ERAL1, AMIGO2, TMEM79, MOK, MAB21L4, KEL, COX4I2, ZFHX2, MCM7, FAM222A, ADPRHL1, TJAP1, SLC5A11, APOC3, OPTN, CINP, ZNF30, AGPAT5, STAT2, KCNK12, C19orf33, EP400, DELE1, NDUFV2, NAV1, RBM48, SECTM1, PPP1R1A, TMEM139, PXYLP1, CCNG2, GLYATL1, DOK3, TGFBRAP1, KLF1, AFP, ETNPPL, TOR1A, MAZ, ZNF813, CSTPP1, PPCDC, NR6A1, RRAS, IDO1, SNN, CPT1C, PRCD, IGFBP6, NMB, MYO3B, TSACC, DAGLA, SLC25A22, AIG1, ZBTB39, GALP, PKN3, FIZ1, PDLIM3, P2RX5, FOXF1, FNIP1, PSME1, TENM2, ZNF519, KCTD15, ENTREP1, LRGUK, CTTNBP2NL, NLE1, PCDHB15, HECTD3, ZKSCAN3, CEP89, RELB, CIT, KGD4, CENPS, ARFGEF3, FOXA3, SHMT1, TESC, LRRC51, SUPT3H, CHD1L, LIMD2, SNRNP40, CCDC81, FHIT, GSPT2, ZMAT1, FBN3, SLIT2, LRRC38, HJURP, BRD9, IPO13, PKDCC, BRD2, PYGO2, PEG10, NRDE2, ANXA2, FBXL6, KCNC4, RBM23, C8orf34, TYW1B, SGSM2, FAM174B, DDX39A, SHISA4, PLCXD3, ZNF668, TYRO3, NEO1, SAT2, VDAC2, ZNF653, KALRN, ESS2, GRIK5, GGACT, FADS2, HMGCLL1, PTGES3, NUDT21, MALRD1, GLIPR2, C8orf82, PPT2, SLA2, MYB, LPO, TTC31, IL6, TAGLN3, PIK3R3, KCP, NDOR1, TCEAL3, SST, IGSF9B, NTM, ADGRB1, KLHL22, IFT70B, SANBR, ESD, FASTKD5, LRWD1, EVX1, IFITM1, KDELR1, BRSK1, ADM, IGFL4, PRDX6, RNF212, XXYLT1, RCAN2, IFITM3, SPRYD4, ZNF16, ASAH1, CA11, TMEM63A, HAUS7, KLK6, ISL1, ELAPOR1, TNS2, ZNF789, H1-2, SLC13A5, DLX6, FBXO10, PHC2, MMP15, TRAIP, PCNA, FJX1, VPS11, B3GAT1, BRINP1, TRPM6, ARAP3, VGLL2, CHAF1A, GAD1, LRAT, LHX5, VPS35L, C1QL1, TCERG1L, GEMIN4, TRIM45, SOCS6, MED12, AGBL4, GPRIN2, FRS3, KIF1A, SLC2A6, IRX2, GSTM2, PCYT2, MYH7B, BTBD6, EXOC3, SLC28A2, TTLL6, PABPC3, TRIQK, AMH, NUP62, HDDC2, TSPAN33, GALNT12, GABRA3, ZNF609, RIPPLY1, DES, TMEM237, PLEKHA6, CNKSR3, GPR161, PRR22, CEP128, TRAF7, ELAVL2, LAYN, CLTRN, OVOL2, RMDN1, USB1, VILL, MICAL1, N4BP2L1, NOP2, CYP19A1, CLN3, CST6, FCER1A, IFTAP, MCM2, CCDC157, ZNF518B, CENPK, SPSB4, SLC2A5, STARD10, IKBKE, GCDH, EIF1, TSNARE1, NAP1L2, EPN3, SERPINB6, HEPACAM, TRIML2, SUOX, TMEM31, KCTD14, ZNF765, NSG1, FIBCD1, SLC45A1, SLC44A2, PKMYT1, ITPK1, XAGE2, PYDC1, POLE, LOC122539214, ANKRD16, CHRNA10, GCK, MGST3, TMEM176A, SH3GLB2, PPIP5K1, GINS4, ZSCAN1, PDPN, LIPT2, GSTA4, CLDN23, MTA2, TM4SF1, BHLHE40, ARF4, FTMT, DMAP1, SYNGR2, TPBG, CRMP1, CPNE2, ZNF671, AP1G2, CDC45, NAA20, CLBA1, MRI1, CDC25B, RAB31, ARMCX5, CDCA5, SYF2, SHISA6, TP53I13, VAMP5, DTNA, SMPD1, RRAGD, GPAT3, USP21, TCF19, SNRNP70, DNAH2, TPD52L1, ZNF619, PNMA1, TGFBI, BCL11A, MYO19, IRX1, H2AC6, CST2, C11orf96, GSDME, KRI1, ARSB, BLVRA, RAP1GDS1, PSORS1C2, FBXL16, ASL, C1orf116, SPATA2, PSMF1, ANO2, PABPC1L, GPR162, PMEL, CACNG7, ZFP36L2, MYBL2, CNTNAP4, ENG, ZNF778, ZFP62, GFAP, ESAM, FAM162A, NUCB2, TNNT3, CUL4A, SNAPC4, GATB, SOST, TCEA3, SLC6A9, CDCA8, GBA1, COX17, RTN4RL2, SH3RF2, C2orf68, PLN, ZNF17, SPG7, ZNF282, PRDX2, LRRC14, BMP2K, TCAP, DPP3, NFATC2IP, CDC42EP5, SLC13A4, VN1R1, C1S, MRPL53, DGKI, ZNF606, LAMP1, LRP3, FXYD1, NACAD, TMEM40, SLC5A6, FOXI3, CACNA1A, VKORC1, TMEM132C, FRAS1, INTS7, PPOX, ZNF627, GINS3, GRPR, ATP5F1C, KLF15, POP5, ARPC3, MACROH2A2, TPM1, LAMA1, MGAT5B, PNKP, TONSL, AARS2, RECQL5, E2F1, ZNF7, BRD8, MPC1, FXYD7, MRPS27, DPEP3, SOX2, TOR1B, TMPRSS4, FCN3, SP5, SYNE4, ZDHHC6, MYOZ2, CCND2, LTO1, C7orf25, RBPMS, TSPAN15, SPTSSB, BNIP3, SMIM20, RNFT2, TEKTIP1, SUSD3, PGS1, CDCA3, KCNS3, HTRA1, FRG1, PEPD, MSANTD2, COPS2, SCN2A, INSRR, MTNAP1, H2BC15, TLE3, ABCA4, FSD1, B3GNT2, FANCC, MMP19, JAK3, ATF6B, ZC3H3, MSGN1, INVS, ANKFY1, CDC42EP3, RAB11A, TATDN2, IFITM2, STMN2, AQP4, PARS2, SLC22A17, SMPD4, MCCC1, FKBP1A, CAMLG, DBNDD1, CARS2, HES4, BORCS8, PRSS35, RASGRF1, ALPL, HAS2, PLAAT3, EIF1B, ESYT1, ZNF865, USP6NL, CRYL1, PDIK1L, UBB, PCED1A, FOXF2, SHC1, CDV3, SERPINA1, MARS1, PRAG1, NCAPH, MSL1, TNNT2, AJAP1, EPHB6, NDUFB5, NAGLU, STUM, INHA, INSL3, LRRC39, LAMA4, ADSS1, SRSF6, NOP56, GLI4, DNAAF10, EMILIN2, DDIT4L, TSPAN12, DUSP6, ANAPC7, ERICH2, STRA6, ANKS6, MREG, GAREM2, GPATCH3, QARS1, STX8, XRCC3, SACK1D, AQP5, E2F2, G0S2, SEMA3E, DYRK4, CCNB1IP1, SIX5, CMYA5, BCL2L2, ZNF623, CLN6, MAP3K10, CCNF, ADAT3, CHRNB4, TP53I11, CHFR, FGF16, AKAP14, VWC2, KLHL41, ATMIN, ZNF611, RBM15B, MEX3D, HSPB8, SACK1H, TMEM225B, NKAIN4, MAPKAP1, GPR68, TSGA10IP, PAFAH1B3, PEX26, IL32, CTSV, MCTS1, ZBTB7B, CKB, ZNF75A, GPC2, CGA, EGR2, CCDC150, MTUS2, KLK7, PPIB, ORAI2, H2BC5, HMCN1, ENOX2, SMARCD1, WDR77, KATNB1, CYBC1, ARSG, ANKRD37, ABTB2, MYO15B, TRAF5, ZIC2, SPRY4, SRL, CIRSR, FOXC2, PROCA1, DPAGT1, TPX2, FUT3, PCOLCE2, ABCC4, PCDH7, ROBO3, GPHA2, POLL, AQP1, NPAS4, SERTM2, MEPCE, FES, KAT7, ASGR2, SYT5, TMOD1, SP7, RSPO4, SMTNL1, NEK8, MCRS1, ACTN3, PSMA6, IGSF21, B3GALT6, VDAC1, ZBTB49, CHPT1, CKMT1B, PCSK2, GDAP1, KLHDC9, ZNF302, DMXL1, FMNL3, ADGRF3, ZFP41, LRFN4, EFS, TTC9C, PCDHB5, GATA2, FAM184A, ENSA, EHMT2, PNMA2, GABARAPL2, KIF22, S100A10, TBL2, COPZ2, ELANE, EMP3, DLGAP2, POLD3, NPPA, RPL36AL, APLNR, SLC35G2, TMEM171, INO80, POMGNT2, DUS3L, LINGO1, POC1A, APBB3, ENTPD6, PRSS1, PSKH1, CST3, NPIPA5, DNAJC4, CDK5RAP3, PGBD4, GRHPR, ALDH16A1, BOP1, CST4, HGH1, ZNF483, PCNX2, YIPF4, AIF1L, PPIL3, MTERF4, CYP20A1, CLCF1, GBE1, GOLGA3, PIMREG, KRT81, ATP1A2, PRR5L, GEMIN8, LRRC4, SCMH1, GLT8D2, FAM219B, KANSL2, WNT8A, SLC27A4, RNPEPL1, AGBL2, TTC12, LEMD1, BRIP1, PTMA, SKA3, GPI, HHIPL2, MYOM2, RND2, SLC61A1, MESD, CUL5, NDUFB4, PGAP6, KCNG1, TM7SF2, LSR, IP6K2, FABP3, ULK3, GPR141, RARRES2, E2F7, CTNS, FEZ1, ZNF202, LRRC75A, CDS2, TMEM198, KCNC3, CORO1A, CYP26C1, SYT13, FUT1, CHMP5, ZNF114, TFPI, CKM, LRRTM4, ANG, FBXL19, GUCY2D, TLR5, RYR3, TMEM59, PRDX5, TBXA2R, SKP1, PRELP, SLC7A8, ILF3, LPAR5, BOC, UBTD2, GLT1D1, PABPC1, LCN2, PCYT1B, GYG1, LRRN4, CYP1B1, THAP12, ZNF786, KIF14, S100A14, APBB2, FHL2, CACNG1, KAT5, TOE1, METTL5, IFI16, GNRH2, ATP5PD, TFDP1, HEBP1, IQGAP3, AMBP, SOD3, HLA-DOA, ZNF91, MANSC1, TMEM266, FGFBP3, ZFYVE26, TTC23, GID8, TUBA4A, SP2, SSTR2, BAK1, TEP1, SSR3, C5, POLQ, PIGM, MATCAP1, PHF12, TCEAL1, EGLN3, FMOD, DGCR8, ZBTB9, RGL2, DMPK, FGF19, VPS37C, COX6A2, LBP, FSHR, APBA2, RNF182, ENHO, ZNF45, TTLL5, TSEN54, FBXO46, PANK3, ETS1, CNIH2, CDCA7, MASP2, H2AX, RAMP1, ST3GAL2, ZNF135, CDC6, BET1L, ZGLP1, MAN2B1, NME5, ACCS, ZBTB14, INKA2, POSTN, GLB1L2, NFKBID, TIMP4, RSRP1, IQCC, PSMB8, IRX5, CCDC57, RFLNB, STAT4, MVB12B, MTARC2, ALDH4A1, PLEKHB1, JAG1, HS3ST3A1, DMTN, MMACHC, ZNF785, LDB1, OLIG3, CLDN10, ZNF771, NMNAT3, S100P, ACOT13, MFAP4, PPP1R3C, ZNF3, IL17RC, ARF1, CYSTM1, NHLH1, GABRA2, ZFP69B, RPUSD1, COMT, FOXC1, DNAJC22, POGK, SRF, ZNF444, SLC35A4, UGT3A2, PABIR3, ZNF277, ZCCHC18, GNAO1, ZNF852, TPPP3, HAMP, HPS6, ARHGEF2, LPAR2, RAD51, REEP6, SCN7A, MAP10, TMEM80, GRTP1, CMTR1, CCDC142, ID4, ZBTB40, MOG, FRMPD3, TK1, SAYSD1, TMEM38A, ZNF579, ZNF362, SELENOV, CYP27A1, ATF3, DDX28, OTUD5, RRM2B, HAUS5, SPC24, BRCA1, FOXI2, ARMC6, TNC, KLRF1, SLC22A31, ZNF219, PGBD1, POPDC3, PIF1, CMTM5, NFU1, ABHD5, ATP8A2, AUNIP, MLLT3, PRRT2, BEND7, NMRK2, MRPL54, MBD6, DOLK, HLA-DMB, TPCN2, SEMA3F, TSPAN17, MUTYH, STIM2, UGGT1, UCHL1, ZMAT4, FDXR, KIFBP, ZMYND8, COMMD4, GFOD2, VENTX, FGF8, MEIS1, CCM2L, ZNF689, XRCC2, ZNF814, STN1, MXD4, DTX3, SHCBP1, C20orf204, SAMD3, PDZD4, CORT, GLYCTK, PHTF2, BLOC1S3, ENO2, PFAS, CYP26A1, HROB, KIFC1, CRIPTO3, COL2A1, CYB5R5, USP35, PSRC1, FRMD4A, STK36, SIX1, HYLS1, B2M, HMSD, RGMA, WDR90, SEPTIN1, NETO2, SNTG1, SGK1, ZNHIT3, LIN52, DBF4B, ATP6V1E1, ACTA2, H2AC8, C6orf47, ASS1, PPP4R1, ACTN2, KDF1, SEZ6L, RASGRP4, TBC1D10C, CHTF18, SHISAL2B, CCDC18, KPTN, CTXN1, TICRR, CPO, TBX1, ETV4, MDH2, BNIPL, EFCAB10, BIRC7, ZSCAN21, HTR3A, KLF8, VEZT, ETV5, SH3YL1, OTX1, HMG20B, SALL1, ZNF48, GADD45B, CHST9, C19orf44, POLR1F, MGMT, MXD1, BEND4, SCAMP5, SAMD4A, RAB3A, SLC25A13, TDG, ZNF783, VGLL1, KIF18B, DGKB, TGFB3, RIOX1, MYL2, FUT8, FOXH1, ACTR5, KLK11, ADA2, PTPN13, MYCN, SMOC1, BPHL, PCBP2, EPOP, RXRG, NPIPB5, CCNL2, LCMT2, KLC2, SCT, COL4A4, BCL2L1, COL12A1, CYGB, SZT2, PAMR1, CCDC61, EPB41L2, RAD54L, SLC25A34, RMI2, SUMF1, VOPP1, ALB, RBFOX1, ZNF480, IFFO1, ZFP64, BRI3, PPM1N, RPEL1, RNF7, HAAO, CRIP3, TRIM9, SIKE1, AP4S1, PEBP4, EI24, RGS20, FAM20A, OGG1, TPGS1, METTL22, PARP12, LOXL1, TBXT, RNASEH2A, AGBL5, COX7A2L, BLVRB, TMEM74, CD34, TIMM9, CHD9NB, ACSM3, CTDSP1, RCC1L, SNX22, SELENOK, AHSG, CHRNA5, PLP2, ALDOC, EEF2, DUSP5, CSRP3, CFDP1, GDF3, SNX11, PPP1R1B, PDF, BNIP1, HOOK2, VSIG10, IRX3, ARRDC4, ZMAT5, C1orf159, ESPNL, RASIP1, TMEM130, SDCBP2, CD9, ZBED1, RAC3, UQCRC2, RUFY3, S100A6, FAM89A, APBB1, DRAM2, SFXN2, MTG1, PLBD2, NKX2-6, ABHD1, RBP1, ZDHHC19, MYLK2, GPR19, TMEM120B, TLCD3B, HPX, B3GNT4, SOCS3, YPEL1, RAD51D, TRIM63, KRT15, LZTS2, PODNL1, HMGA1, SAMD14, GPRASP3, NELFCD, ATP6V1F, RPF2, MASP1, SLC37A4, PBX2, GABBR1, CERS3, RRAD, LDHA, RAB20, PABPN1, ALS2, GASK1A, PSME3, SPDL1, UQCRB, RBBP8NL, AGPAT1, TXNIP, C12orf56, SLC38A7, REC8, FBXO5, DYNC2H1, PRPH2, MTHFD2, MID1IP1, PLEKHM1, MDGA1, RWDD1, GJA3, RCOR2, FBXL22, KIF20B, SLX4, WDR46, TCTA, LRRTM1, SOX17, SLC9A9, SLC25A29, MKI67, C3orf62, CAPN13, CSNK1G2, ALDOA, NICN1, MVK, JMJD8, SPIRE2, SFRP5, SLC10A1, PTPN6, FAM110A, COX7B, ACSL6, HLA-DPB1, TRIM46, FAM43A, PIANP, HPGD, AKT1S1, CENPB, RHBDL3, CHST11, MAMDC4, UNK, CDH24, WTAP, CDCA4, GPR137, PODXL2, C8orf48, HSPB3, FOXM1, MOB3B, CPAMD8, ANO8, SOX21, PTGDS, TMED3, TRIM38, NRN1, GTPBP3, SLC35F6, SAP18, AKR1E2, PIWIL2, PDE1B, ACTA1, NPPB, LYSMD4, CLK2, GNG5, L3MBTL1, CAVIN3, CEL, ZNF747, TEX261, CKLF, CHMP2A, SLC25A23, WDR81, ZSCAN31, EPHB4, FYN, PLXNB1, EXO5, LIN28A, TROAP, MLF1, CLPTM1L, C2CD4C, FAM53A, RAB40A, ERF, C20orf144, BAALC, CCDC50, RUNDC3A, TEDC2, KIFC2, POMGNT1, MFSD2B, CFL2, ZNF513, NRGN, PWWP2A, PRMT6, HCFC1R1, ZNF416, DYRK1B, KLF2, GUCD1, TMEM234, CKMT1A, BCKDHB, PTGER1, TRAPPC14, DHX34, RFX5, GLB1L, SUV39H1, ZNF721, FOXN4, IRAG1, TMEM250, INTS15, NDUFA1, NHLRC1, TM6SF2, RFWD3, TMPRSS13, MAPK10, VPS16, IGSF9, TMC3, PML, RGS9, RCE1, NAGPA, FHIP1B, HSD17B11, IER5, CAV1, RBM4B, KCNMB1, NEIL3, DYNLL2, A1CF, NPIPB11, TXNL1, CCHCR1, PCDHB14, IGF2, ZNF574, RND1, VPREB3, COX14, OTX2, HSDL2, SUGT1, TSKU, ZNF672, VWF, SPNS2, STK25, QRICH2, CYSRT1, PFN4, NCAM1, CDT1, RNF135, FRAT1, RGS10, PCED1B, PPT1, MAPRE3, CAMSAP1, ASB2, SENP3, P2RY1, GLI3, MLIP, PAQR4, HSPB2, KRT86, ST6GALNAC5, GALNT8, COX7A1, WDR33, EFNA3, RPL22L1, CMPK1, LHX1

Column: 12864_2019_5550_MOESM4_ESM.xlsx-R_D9_vs_D15-gene_id_x; 12864_2019_5550_MOESM4_ESM.xlsx-R_D9_vs_D15-gene_id_y
Genes (1475): SOX21, ZNF627, HGH1, AMDHD2, KIF18B, PRR22, MOK, FNIP1, DYRK1B, POSTN, RAB15, YIPF4, FSHR, WDR81, NUDT21, SOD3, RSRP1, MCRS1, MKI67, SRF, SPIRE2, MGMT, INTS15, ZBTB14, KGD4, MANSC1, ACTA2, ZFP41, TOE1, ALOX12, H2AC6, FAM174B, ADGRB1, ADGRF3, PSMF1, SCN7A, CCNB1IP1, FBXL16, ZFP36L2, SUPT3H, VWC2, NAGPA, COX17, PRCD, ZMAT1, IL32, ZNF17, VDAC1, LRRC75A, CDC42EP5, TMEM176A, KDM4D, FRS3, KRT81, KLK7, ZNF135, GPR137, GFAP, IRX1, SLC13A5, RHBDL3, SLC9A9, GPATCH3, COX7A2L, GSTM2, SLC13A4, SKP1, CORO1A, ATP5PD, ASF1B, TATDN2, LRRN4, GPRASP3, C11orf96, PNMA2, POLQ, MEIS1, NAP1L2, ABCA4, ZNF747, RBP1, DRAM2, KLF8, APBB1, GJA3, GEMIN8, MAB21L4, LHX1, LDB1, ASS1, ZNF653, SOST, NDUFA1, BET1L, METTL5, CDCA5, CHAF1A, ERF, LAMA1, COX7A1, PSME1, BRD2, ZNF785, B3GALT6, RBPMS, FGFBP3, ZNF75A, HTRA1, BCKDHB, CYB5R5, NOP2, TPX2, CINP, KLHDC9, HROB, PCYT1B, NLE1, FAM43A, SLC35B2, ZNF609, COL4A4, SHC1, ORAI2, ZNF513, RSPO4, SAMD3, CD9, ARAP3, FGF8, FOXM1, MALRD1, GFOD2, ZNF689, REC8, PAFAH1B3, DTNA, PRMT6, PABPC3, EI24, MDGA1, RCAN2, S100P, POMGNT1, PRDX6, AKT1S1, GATB, PTCD2, DDX39A, ADPRHL1, HHIPL2, AQP5, HMG20B, ULK3, CKMT1A, CAVIN3, TSACC, CLK2, FUT1, TXNL1, PLEKHB1, TRIM63, EFNA3, FIZ1, CYTH2, IGSF9B, CDS2, FAM78B, VOPP1, S100A14, CPO, PTGES3, FEZ1, SOX12, ZNF302, EMILIN2, SLC35G2, RGS20, RBM23, BNIP3, MREG, HSPB8, NPAS1, ZNF480, SCMH1, CDCA3, ATMIN, TEDC2, CCDC57, STRA6, SPDL1, CPNE2, ARMCX5, TPD52L1, SRSF6, BANP, ZNF91, E2F1, HLX, FBXL6, NINL, DNAJC22, PROCA1, FBXO46, PRSS35, GSTA4, SSR3, KCNG1, FOXF2, CST2, CMTM5, TMEM74, SKA3, MFAP4, PXYLP1, ATP5F1C, MAP1LC3A, SAP18, ZNF814, MYO5C, DMAP1, RPUSD1, TSEN54, RAB3A, PTPN13, TSPAN15, STIM2, VDAC2, TMEM130, BLOC1S3, KIF20B, PGBD1, XRCC2, AGPAT5, SLC2A6, C20orf204, KRT86, SLC25A34, AQP1, PPP4R1, RAP1GDS1, VGLL2, CLDN10, PRELP, MTA2, DUS3L, FDXR, FABP3, DPP3, INKA2, BRI3, TBXT, RRM2B, SLC6A9, TPBG, HEBP1, UGT3A2, NPPA, GCDH, MMP19, SNTG1, CHRNA10, PLAAT3, OTX2, CDCA8, LZTS2, CYP20A1, DNAH2, MTHFD2, GLIPR2, CRMP1, HPS6, ZNF778, SPATA2, PABPN1, STK40, RND2, NCAM1, PTMA, GPR68, SOX17, PMEL, ZNF3, MYO19, LIMD2, KCNS3, CHD1L, CPAMD8, MAP10, ANKRD16, FOXN4, HEPACAM, DES, TM7SF2, SLC25A23, LRTOMT, AARS2, ALDH4A1, ATG13, SLX4, CLN6, CENPB, CA11, COMT, RUFY3, ABTB2, MDH2, ZNF45, C5, SLC22A31, P2RX5, ZNF574, GRHPR, VSIG10, TXNIP, FAM53A, UGGT1, ANKRD37, TRIM38, PPP1R3C, LRRC4, PRDM1, CSRP3, EFHD2, CDH24, QRICH2, WTAP, C1orf116, FUT3, ID4, BNIP1, CLN3, NDUFB5, DHX34, MYB, EVX1, SYNE4, NFU1, SECTM1, LPAR2, ENSA, SMOC1, NPIPB5, TMEM59, MSL1, PARS2, GPR161, MFSD2B, KIFC2, CABP7, GTPBP3, FJX1, SEPTIN1, DUSP5, DYNLL2, ZNF518B, TROAP, GLT1D1, TLE3, ZNF765, RNPEPL1, TP53I13, SMTNL1, POP5, CST3, S100A6, PHF12, KLF15, ELANE, TMEM250, FMNL3, DYNC2H1, TP53I11, EPHB4, KRI1, MTG1, PRDX5, CHTF8, PEPD, MASP2, ISG20L2, WDR46, TUNAR, TTC23, ZNF239, FBXL22, ZNF623, GNG5, APBA2, GBA1, TFPI, C2CD4C, TYRO3, PTGDS, DMTN, FOXF1, RWDD1, ZBTB9, CST6, SHISA4, ETS1, MBD6, SLC25A13, RBM15B, CAV1, TGFBRAP1, POC1A, COX4I2, ACTA1, KDF1, CYP26A1, NAGLU, NHLH1, RRAD, HSPB3, SPTSSB, PKDCC, PANK3, MTARC2, TFDP1, H1-2, CHMP2A, ETNPPL, TRIM45, TMEM79, MCTS1, TCF19, TMEM63A, CRYAB, MYL2, ZNF611, TSNARE1, ZNF865, ADAT3, FYN, ENG, CKLF, ZNF282, GUCD1, CYP1B1, NME5, ARF1, BDKRB2, TMEM40, ATF6B, SH3GLB2, PEX26, LMOD2, H2AX, RBM48, MASP1, CYP19A1, PPIP5K1, TBX1, LRRTM4, SLC2A5, MOG, CSNK2B, RNF212, MYL7, FOXA2, ENHO, CMTR1, RAB11A, ACSM3, SNRNP40, RAMP1, SFXN2, OLIG3, MYO15B, AGPAT1, TNNT2, OPTN, ANKFY1, INHA, TMC3, U2AF2, P4HTM, TSPAN33, SUSD3, DAGLA, RPEL1, POLD1, SLC10A1, MCM7, AHSG, LOC102724197, GDAP1, ZDHHC19, KIFC1, TSGA10IP, ST6GALNAC5, SLC5A6, RNF182, STAT2, RASGRP4, MYCN, KAT5, RMI2, TMPRSS11E, TPGS1, ZNF114, C8orf34, AJAP1, GINS4, P2RY1, PDIK1L, SEMA3F, RCC1L, ATP6V1E1, STN1, ARSG, MRPS27, C20orf144, ATP1A2, IFI16, SIX5, TYW1B, TTC31, SPNS2, DGCR8, ALDH16A1, FRMD4A, NELFCD, PNKP, GNRH2, TMED3, PGBD4, NAV1, PCDH7, AMH, PDPN, APBB3, LRRC14, GABARAPL2, CDC6, EPB41L2, ZNF619, FOXC2, NEIL3, CYP27A1, CORT, NSG1, SAT2, LYSMD4, ESAM, MEX3D, AGBL4, KPTN, BRINP1, PLXNB1, TTC9C, IFT140, RPS6, VAMP5, DDIT4L, ZNF16, ZFP69B, MAPRE3, ZBTB7B, TRIM17, POLL, TRAIP, MYOM2, CDC45, CCDC157, RFLNB, MAN2B1, WDR90, ZNF30, ZNF416, MID1IP1, SOCS3, SLC35F6, SNN, TRAF5, ZNF783, TCEA3, LAMA4, KLHL41, RND1, GEMIN4, BCL2L1, IFFO1, GADD45B, GRIK5, MATCAP1, GLI4, ZDHHC6, SLC22A17, CTSV, MESD, PAMR1, ELAVL2, MYOZ2, NFE2, MICAL1, SACK1D, ASL, LRWD1, ORC1, FAM219B, FANCC, BRCA1, ZMAT3, CEP128, USP21, C6orf47, PPP1R1A, ARRDC4, ZNF519, MAPK10, UQCRB, NRDE2, ERAL1, TNNT3, PDE1B, RRAGD, ATF3, NPAS4, TLR5, COPS2, SIKE1, CUL4A, TDG, FBXL14, ACSL6, CUL5, SLC5A11, LBP, TMEM225B, CCNL2, YPEL1, SAYSD1, SST, GPR19, TMEM132C, INSRR, KEL, EXO5, IRX5, SMARCD1, FAM184A, KATNB1, EHMT2, SYF2, UNK, C12orf56, TICRR, CFDP1, MAMDC4, ARMC6, ZFYVE26, GINS3, FMOD, CYSTM1, OGG1, PABIR3, CNTNAP4, CKM, SKIDA1, TMPRSS13, PHTF2, USB1, IL6, RIOX1, TM4SF1, CHRNA5, RNF135, CDC25B, BRSK1, SOX2, FAM181B, HMGCLL1, RXRG, SNAPC4, CYBC1, SYT17, GYG1, IP6K2, GPHA2, MXD1, SLC27A4, C1QL1, AGBL2, VPS35L, RPL36AL, POLE, FRAT1, PCDHB15, MUTYH, GABRA3, TEKTIP1, AKR1E2, ZMAT4, E2F2, TSKU, PABPC1, RPSA2, MRPL54, C19orf44, PLP2, TIMM9, ZFP64, FOXI2, FOXA3, SYT5, EIF1B, CSTPP1, METTL22, TM6SF2, PPM1N, GATA2, HES4, GPRIN2, LRFN4, NOP56, PDF, FRMPD3, PWWP2A, CD34, SIX1, HMSD, DLGAP2, CAMSAP1, INVS, DOLK, BTBD6, CENPK, INTS7, RAD51, BPHL, KDELR2, BCL11A, SEMA3E, GALNT12, PDZD4, CKB, CDCA4, LCMT2, DUSP6, NHLRC1, PSMB8, ZMYND8, DCN, KANSL2, DMXL1, HSDL2, SUV39H1, MUS81, CMYA5, BRIP1, TRAF7, SMIM20, CNKSR3, SHISAL2B, PCYT2, MLLT3, VPREB3, SSTR2, PEG10, BMP2K, INO80, FOXI3, EPHB6, GSDME, EPN3, SLC7A8, CYP26C1, PARP12, SLC25A22, TMEM198, ANG, CCDC150, DGKB, SERPINB6, GLI3, BOC, CDV3, SLC35A4, GID8, ACTR5, LPO, GOLGA3, KLHL22, MAP3K10, RFWD3, PYCR3, TRAF4, SDCBP2, POGK, HPX, LFNG, RAD54L, ZNF277, C8orf82, NCAPH, SAMD14, FOXH1, TONSL, ARHGEF2, ST3GAL2, SLC25A29, RCE1, TMEM171, TMEM266, HAAO, PRLR, CLTRN, SPHK2, PABPC1L, SLC25A28, ACCS, TCAP, AUNIP, VEZT, KAT7, ESD, KCTD14, PIMREG, EPOP, PTPN6, MCM2, SOCS6, ZNF852, KCP, TOR1A, KLC2, SEZ6L, LRRC38, ASAH1, KIF22, ADM, B3GNT4, SUGT1, TAGLN3, MAPKAP1, PSORS1C2, RAB20, SANBR, AFG2B, SACK1H, RELB, COX14, TTLL5, TMEM234, KRT15, CEL, AGBL5, ZNF426, PRR5L, CLPTM1L, ABCC4, KIF14, RAD51D, RGS9, NICN1, TRIM9, AMIGO2, CTDSP1, HCFC1R1, FRAS1, UQCRC2, ZFAND1, TMEM80, SCN2A, SUMF1, FADS2, SH3RF2, LIPT2, ZNF786, ALDOA, NPPB, TCTA, ADA2, ZC3H3, CFL2, FAM89A, GABBR1, INSL3, GRTP1, IKBKE, NTM, ISL1, PCDHB14, SGSM2, C3orf62, BRD9, ZBTB39, CCDC18, ZIC2, MAZ, ZNF579, PAQR4, SPC24, IGFL4, GLB1L, RBM4B, ABHD1, IFITM1, KLRF1, SMPD4, APLNR, HAMP, ACTN2, HSD17B11, N4BP2L1, FBXL19, IFTAP, RBFOX1, PFAS, NEK8, MCCC1, TBCA, CDCA7, PRRT1, FGF16, CLCF1, CRIP3, ZNF488, CACNG1, DBNDD1, VGLL1, PCDHB5, PIANP, GUCY2D, RCOR2, PNMA1, CIT, FKBP1A, IFITM3, RASIP1, FAM20A, FHL2, IER5, SPSB4, ZSCAN21, FTMT, ZSCAN31, CMPK1, STARD10, GABRA2, PKMYT1, ZFP62, BORCS8, WNT8A, SLIT2, FAM110A, KCNK12, GRPR, COL12A1, MTUS2, PIWIL2, ANAPC7, BRD8, IGF2, HS3ST3A1, SH3YL1, RIPPLY1, PNP, PSME3, AKAP14, ADSS1, ZC3H4, PODNL1, DMPK, NKX2-6, NUP62, WDR33, GGACT, CHST11, SLC38A7, ZNF362, RNFT2, CCKBR, FBXO10, CPT1C, RAC3, LDHA, UBB, PCED1A, FBXO5, RASGRF1, FIBCD1, TENM2, TBXA2R, CHMP5, TRPM6, LHX5, CKMT1B, RNASEH2A, GLYCTK, PCOLCE2, B3GAT1, STAT4, EGLN3, RARRES2, SGK1, ZNF813, USP35, VILL, GAD1, TIMP4, AIG1, LTO1, POPDC3, FGF19, SUOX, HAS2, APOC3, DPAGT1, ALS2, POMGNT2, TPPP3, ACTN3, FAM222A, ITPK1, TMEM31, PRDX2, TPM1, TNS2, DGKI, HDDC2, CYSRT1, TCEAL1, IQCC, EP400, ZNF444, PPIL3, HYLS1, CTXN1, TMPRSS4, CHPT1, RGMA, CTNS, CCDC142, OVOL2, ABHD5, RAB40A, CNIH2, PCNX2, TOR1B, MRPL53, REEP6, ANXA2, CLDN23, RGL2, JAK3, ESYT1, COX7B, MEPCE, SHMT1, MRPL21, MMP15, IRX3, COPZ2, LRGUK, DOK3, C1S, ANO2, NSD1, GALNT8, PLAAT4, NRN1, TESC, RMDN1, EGR2, ZGLP1, IRAG1, CHST9, AP1G2, KLF1, ESS2, SYT13, PLEKHA6, STMN2, B3GNT2, BNIPL, CHTF18, G0S2, CARS2, MACROH2A2, TLCD3B, MTERF4, TMTC4, SP7, LEMD1, SLC28A2, ZMAT5, CDT1, LRRTM1, TRAPPC14, PHC2, ALDOC, RPF2, B2M, PRRT2, TGFBI, CCDC50, LPAR5, HLA-DOA, L3MBTL1, HJURP, CAMLG, IRX2, ZNF606, LINGO1, CCDC61, ROBO3, SCT, VWF, CSNK1G2, ASGR2, BLVRB, ZBTB49, BEND4, MTNAP1, ZSCAN1, PRPH2, IQGAP3, FHIT, ZNF671, ATP8A2, WDR77, ERICH2, RAB31, MVK, PLBD2, TCERG1L, ARFGEF3, LRRC39, SCAMP5, CDC42EP3, NKAIN4, LMO2, PPT2, PKN3, ESPNL, C19orf33, PLN, NR6A1, BEND7, UCHL1, COL2A1, DELE1, CRIPTO3, APBB2, CERS3, ZNF789, PPCDC, C7orf25, OTX1, SP5, NAA20, RNF7, PRSS1, SERTM2, ETV5, TMEM139, ENO2, RUNDC3A, IGFBP6, ZNF721, TMOD1, PGS1, ZBTB7A, MVB12B, RECQL5, CHFR, RPS27L, SHCBP1, H2BC5, CCM2L, LCN2, GAREM2, MYH7B, SRL, SLC37A4, KDELR1, BIRC7, C2orf68, FXYD7, TSPAN17, COX6A2, PSRC1, CACNG7, NCOR2, RARRES1, LRAT, KALRN, DNAJC4, GDF3, LSR, PCBP2, KCTD15, GPC2, TK1, TSPAN12, AMBP, HCLS1, SMPD1, SNX22, TJAP1, GASK1A, PIGM, SLC45A1, SHISA6, DLX6, GLYATL1, GBE1, CIRSR, AP4S1, DBF4B, A1CF, SALL1, LOXL1, CCND2, CLBA1, DDTL, CCDC81, HLA-DPB1, MYO3B, VPS16, PIK3R3, H2AC8, PPT1, VPS11, ENTPD6, EEF2, AQP4, DTX1, BCL2L2, BAK1, NRGN, PODXL2, GPR162, OTUD5, ALB, C1orf159, PML, TBL2, PCSK2, ZNF219, GCK, TNC, IGSF9, PPP1R1B, ATP6V1F, TEP1, XXYLT1, SPRYD4, GNAO1, PPIB, HECTD3, SPRY4, NDUFB4, UBTD2, ANKS6, KLHL18, GLB1L2, ENOX2, PBX2, LIN52, RPAP1, EMP3, PSKH1, CTTNBP2NL, RRAS, PDLIM3, TTLL6, NDOR1, MED12, NETO2, FRG1, ZCCHC18, FXYD1, DTX3, SZT2, PYDC1, FCER1A, BLVRA, MLF1, MOB3B, SLC1A4, LAMP1, TRIM46, KCNMB1, NMNAT3, KIFBP, NEO1, GALP, PFN4, FES, MYBL2, S100A10, ZNF48, TTC12, EIF1, GPR141, EXOC3, IGSF21, MSGN1, KIF1A, VKORC1, ARSB, CHRNB4, NACAD, ACOT13, TP53I3, BOP1, MXD4, RBBP8NL, EFS, ARF4, PCED1B, ASB2, SLC61A1, IL17RC, NDUFV2, SNRNP70, ZNF7, HPGD, ETV4, ZNF672, FHIP1B, THAP12, GLT8D2, PEBP4, STK36, CCNG2, SAMD4A, E2F7, AIF1L, SYNGR2, SLC44A2, KLF2, NMRK2, PSMA6, JMJD8, ZNHIT3, ZDHHC16, DYRK4, LGI2, IPO13, KCNC4, ARPC3, SNX11, TPCN2, SELENOV, ANO8, C8orf48, HLA-DMB, TRIML2, VENTX, STX8, XAGE2, DDX28, PIF1, HOOK2, LRP3, NLRP12, BAALC, MPC1, ZNF668, MSANTD2, VPS37C, ZBTB40, XRCC3, PPOX, HMCN1, PGAP6, CDK5RAP3, SPG7, RTN4RL2, JAG1, FSD1, ZBED1, ZKSCAN3, PRR14, NFATC2IP, KLK11, PLCXD3, FASTKD5, FCN3, ENTREP1, FOXC1, CACNA1A, TMEM120B, SFRP5, CCNF, SLA2, ZNF202, MYLK2, TUBA4A, PYGO2, MGST3, ZNF483, USP6NL, CYGB, CEP89, MRI1, HTR3A, IFITM2, PTGER1, BHLHE40, KCNC3, CST4, RGS10, CCHCR1, FBN3, ALPL, PCNA, ZWINT, CAPN13, FANCG, ZNF771, HAUS5, PLEKHM1, HASPIN, NMB, TEX261, NUCB2, POLD3, DNASE1, SERPINA1, TMEM237, NPIPB11, TCTN2, IDO1, NUDT6, GPI, SP2, SELENOK, TCEAL3, STUM, HMGA1, ELAPOR1, TGFB3, POLR1F, HSPB2, ILF3, GSPT2, DPEP3, CRYL1, TBC1D10C, VN1R1, STK25, RYR3, DNAAF10, EFCAB10, TRIQK, NPIPA5, SENP3, DBNL, MGAT5B, FUT8, MMACHC, FAXC, MLIP, NPY, PRAG1, LIN28A, LAYN, TMEM38A, H2BC15, FAM162A, COMMD4, KLK6, RPL22L1, BEST1, HAUS7, ZFHX2, NFKBID, AFP, CGA, RFX5
